Paper: PMC12903197
Gene lists read by software from the paper's tables and supplementary files (Rummagene). Names were converted to human gene symbols, whatever the organism studied; row order is not kept.

Column: mmc1.docx-1-Feature_genes
Genes (6): CTSB, FABP4, HLA-DRA, HSPA1A, IL1B, INHBA

Column: mmc1.docx-1-Feature_genes_1
Genes (6): HLA-DRB1, HSPA1B, IL6, LPL, STAB1, TGFB1

Column: mmc1.docx-1-Feature_genes_2
Genes (6): CD36, HLA-DPA1, HSP90AA1, SLC40A1, SPP1, TNF

Column: mmc1.docx-1-Feature_genes_3
Genes (6): APOE, CXCL8, HLA-DPB1, HSPD1, RNASE1, VCAN

Column: mmc1.docx-1-Feature_genes_4
Genes (6): ANXA1, CD74, HBB, HSPB1, PLIN2, PTGS2

Column: mmc1.docx-2-Gene
Genes (141): A2M, ACIN1, ADCY7, AFF4, AFG3L2, AIDA, AKT1, ANKRD10, APMAP, APOBEC3C, ARGLU1, ARMCX3, ASH1L, ASPH, ATF6, ATRX, BLOC1S6, CAB39, CCDC47, CCL13, CCL2, CCL3, CDC42SE1, CEBPA, CHD4, COLEC12, CPEB4, CSF2RA, CTSB, DCXR, DDX18, DDX6, DOCK2, EHBP1L1, EIF4E, EPN1, FAABTP, FAM133B, FGD2, FNBP1, G3BP1, GALC, GIMAP4, GLA, GLUD1, GNPTAB, GPBP1, GRK2, HBB, HIPK3, HOOK3, HSD17B4, HSPH1, HTATSF1, IFNAR1, IFRD1, IREB2, IRF8, ITSN2, KATNBL1, KIAA0930, KMT2E, LGMN, LMBRD1, MANBA, MAPKAPK2, MARCKS, MAT2A, MBP, MKNK1, MMD, MS4A6A, NASP, NCOR2, NKTR, NME3, NPC2, NSL1, PBRM1, PCM1, PFDN4, PGRMC1, PHF14, PLEKHA2, PLTP, PNISR, PNPLA8, POLR2A, PRKACA, PRKACB, PRKAR1A, PTOV1, PUM1, RAB5A, RBMS1, RGS1, RNASE1, RUFY1, RUNX1, SAT1, SEC23B, SF3B1, SFPQ, SFT2D2, SGMS1, SH2B3, SLC38A2, SLC40A1, SLC8A1, SNX14, SNX24, SPAG9, SPIN1, SPP1, SRSF1, STAB1, STAT2, STK4, SUMF2, TACC1, TARDBP, TBC1D9, TGFBR2, TIPARP, TM6SF1, TMEM138, TMEM176B, TNRC6B, TPST2, TUBGCP2, UBE2E1, UPF3B, USP34, VOPP1, WASHC4, WDR45B, YTHDF3, ZC3HAV1, ZFAND3, ZFP36L1, ZFYVE16
